Paper: PMC11128997
Source: Rummagene, which extracts columns of genes from supplementary tables. Genes are given as human symbols even where the study used another organism, and not in the table's order.

Column: mmc1.docx-0-Supplementary_Table_1_m7G_related_Genes; mmc2.xlsx-Sheet1-Supplementary_Table_2_The_results_of_Spearman_correlation_analysis_among_29_m7G-realted_genes
Genes (29): AGO2, CYFIP1, DCP2, DCPS, EIF3D, EIF4A1, EIF4E, EIF4E1B, EIF4E2, EIF4E3, EIF4G3, GEMIN5, IFIT5, LARP1, LSM1, METTL1, NCBP1, NCBP2, NCBP2L, NCBP3, NSUN2, NUDT10, NUDT11, NUDT16, NUDT3, NUDT4, NUDT4B, SNUPN, WDR4

Column: mmc3.docx-0-Predictor
Genes (5): EIF4E, EIF4E2, IFIT5, LSM1, NUDT3
